Gene lists read by software from the paper's tables and supplementary files (Rummagene). Names were converted to human gene symbols, whatever the organism studied; row order is not kept.

Genes (201): CCR7, CX3CL1, GPR183, IL1R1, ABCA1, PROK2, IL10RA, KCNJ2, PSEN1, RGS16, SELENOS, NOD2, TLR1, SLC31A2, PLAUR, OLR1, ICOSLG, TNFSF9, SLC7A2, SLC31A1, LAMP3, OSMR, F3, TLR3, RTP4, HBEGF, CD40, SLC11A2, TLR2, EBI3, RAF1, LIF, CXCL6, CLEC5A, IL6, ATP2C1, TNFSF15, INHBA, IL2RB, CCL20, C5AR1, GABBR1, CCL5, MET, ACVR1B, NAMPT, GNA15, LDLR, TNFRSF9, CXCR6, TNFSF14, CXCL8, IL4R, NFKBIA, SGMS2, BEST1, SLC7A1, HIF1A, ICAM4, TNFSF10, CMKLR1, KIF1B, PIK3R5, ITGB3, HRH1, IFNGR2, CCL24, TNFAIP6, IRF1, CXCL9, MEFV, TAPBP, HPN, SLAMF1, MMP14, PTGER2, NMUR1, ADORA2B, EIF2AK2, SRI, CD69, TIMP1, GP1BA, FFAR2, P2RY2, IL1B, TPBG, NFKB1, PTPRE, ADM, CSF3, RHOG, IL10, CD14, RNF144B, IL18, CXCL10, APLNR, GPR132, LCK, PTAFR, RIPK2, BDKRB1, IFNAR1, CALCRL, NMI, NPFFR2, LPAR1, IRF7, PTGIR, RELA, IL1A, GPC3, IL18RAP, LY6E, CD82, CD48, KCNMB2, ADGRE1, PDE4B, ATP2A2, TACR1, IL15, MYC, C3AR1, AQP9, IL15RA, MARCO, CSF1, GNAI3, AHR, P2RX7, LTA, SELL, CSF3R, ATP2B1, SELE, CHST2, PTGER4, BST2, ACVR2A, LYN, CCRL2, FZD5, SLC4A4, OSM, IL18R1, SLC1A2, TNFRSF1B, AXL, PVR, MXD1, SPHK1, NDP, PCDH7, MEP1A, KCNA3, CXCL11, SCN1B, IRAK2, STAB1, ROS1, OPRK1, CYBB, PDPN, EMP3, CCL22, CCL7, ITGB8, IL12B, ABI1, CD70, BTG2, ICAM1, VIP, ITGA5, LCP2, EDN1, ADRM1, CCL17, SLC28A2, SEMA4D, RGS1, P2RX4, HAS2, DCBLD2, RASGRP1, IFITM1, MSR1, IL7R, CCL2, TACR3, CD55, EREG, CDKN1A, FPR1, SERPINE1, NLRP3, SCARF1, GCH1, KLF6
Column: 41392_2024_2093_MOESM2_ESM.xlsx-Table_S2_Sheet1-Table_S2_Sheet_1_Inflammatory_genes_and_cytokine_score_related_to_Figure_2_Figures_S4-6

Genes (142): TGFA, GDF7, CXCL6, IL16, VEGFC, AMH, CD40LG, TNFSF8, IL10, FGF13, CXCL8, CXCL1, CCL25, CCL7, IL7, GH1, IL13, CCL18, FGF9, PDGFD, CCL16, FGF19, IL18R1, FGF7, IFNB1, CCL11, TAFA2, IL12A, CD70, FASLG, PF4, TNFSF4, IL23A, SPP1, TNFSF11, PPBP, FGF23, IL4, IL5, IL17C, BMP8B, TNFSF9, CCL23, TSC1, CCL20, CXCL5, CCL4L2, TNFSF12, XCL1, TNFSF10, INHBA, TNFSF13B, IL2, IL2RA, CSF1, CXCL2, BMP4, IL32, BMP3, IL1RN, CCL3, IFNA2, IL18, LTB, CCL17, IL15, TAFA1, INHBE, GDF10, BMP7, IL26, IL21, OSM, SCYL3, PDGFA, IL22, TNF, HGF, CXCL11, BMP6, SCYL2, IL12RB2, FGF2, TNFSF14, IL1B, IL12RB1, SCYL1, IL20, CCL5, TGFB3, CCL4, IL27, IFNG, MIF, TPO, IL24, IFNW1, IFNA1, FGF22, GDF9, CCL27, LIF, EBI3, CLCF1, CSF2, CXCL10, EDA, GDF11, VEGFA, LTA, VEGFB, TNFSF13, FGF11, IGF1, CXCL12, IL23R, IL33, TGFB1, TSLP, PDGFB, TGFB2, CCL8, CERS1, IL1A, IFNL1, HBEGF, GDF15, CXCL16, CCL3L1, FGF18, CXCL9, CCL22, CCL28, IL6, PF4V1, XCL2, CSF3, TXLNA, PDGFC, CXCL3, CCL19, CCL2
Column: 41392_2024_2093_MOESM2_ESM.xlsx-Table_S2_Sheet1-Unnamed_1

Genes (683): HNRNPLL, HSP90B1, GRAMD1B, LIME1, RAB11A, INO80E, PDIA3, JUNB, PBX4, NFKB1, CD3E, GPCPD1, ACTN4, SAT1, BCL3, IGF2R, GORASP2, PBXIP1, PPP1R15A, PHF21A, UBE2V1, PTPN1, PLSCR3, UBB, GYPC, CORO1B, TPT1, FKBP11, RAP1B, CD53, GPRIN3, NAA50, THEMIS, ARPC1B, ARHGAP15, DNAJA1, IFITM1, NR3C1, FAS, HIF1A, VPS37B, UBALD2, YARS1, RASA1, ARF5, LAPTM5, FUT8, BAZ1A, ATP6V0E2, MGAT5, ACAA2, CD7, WWP2, CD58, EWSR1, RGS1, STIM2, RAP1GDS1, SLC71A1, RAC1, RUNX1, NME2, IQGAP1, CD3D, HSPD1, TMEM50A, WBP1, KAT2B, UBE2H, ARHGDIB, EEF1G, GYG1, RAPGEF1, CD2, VIM, STK39, DNAJB1, SERF2, PFN1, HLA-E, MYADM, PDCD1, CD247, TAF10, PABPC1, SPIDR, ZNF267, ENTPD1, SNX9, RBM27, CELF2, CBLB, PGK1, USP3, CNN2, CMIP, SYTL2, CSNK2B, TMEM35B, TOM1, XBP1, SLC4A7, SECISBP2L, ADAM19, ARL6IP5, HERC1, TBL1X, SLC2A3, ANKHD1, ATP11B, IL7R, RAB7A, TCAF2, RACK1, UGCG, EVL, LCP1, MAP4K1, PKM, SIPA1L1, TPM4, GMFG, TOB1, FXYD5, HMGN4, RNF125, SSR4, ETV6, CNBP, CDR2, PRDM1, MYH9, NEK7, UBA52, SH3BGRL3, PIK3IP1, DDX5, SYNGR2, EFHD2, VPS13B, SH3KBP1, KRTCAP2, MXD4, IL32, TRAF3, ZEB1, ATXN1, TNIP1, BPTF, VAMP2, RALY, SCAND1, LDLRAD4, IGFLR1, UBE2J1, FOXP1, TSC22D3, WIPF1, BCAS3, OSBPL3, SND1, SRPK2, RANBP9, ARF6, HERPUD1, VAV1, SRGN, GBF1, SEC14L1, ZBTB38, PTK2B, ADIPOR1, AQP3, P2RY10, KHDRBS1, SBNO2, TBC1D5, RAB1A, RHOH, FHIP2A, LMNB1, EZR, PREP, NBEAL2, HINT1, HECA, CTLA4, AOAH, UBR1, UBAP1, NUP98, UBXN4, DNAJC1, EIF4B, GPI, MGAT4A, SMAP2, PPDPF, YWHAB, SMAD7, E2F4, MED13L, ITK, RABGEF1, RNF167, SFXN1, RILPL2, SLC7A5, PTMA, ARHGAP26, LDHA, LITAF, UCP2, OAZ1, PTPRC, CCSER2, SF3B2, PRKCH, PITPNC1, MAP3K8, HMGB1, DOCK2, ARL15, ITM2B, RNF19A, EIF3K, COX16, ABCC1, EML4, NUCLEOLIN, G3BP2, RORA, DAZAP2, MBNL1, CALR, CD52, SELPLG, TSEN54, GRAMD1A, ARID5B, YPEL3, ZYX, CDC42SE2, FYB1, EPS15, HSPH1, CD5, NSMCE3, TAF15, HSP90AA1, TOMM6, DUSP1, RHOG, JARID2, PLEK, NPM1, RALGAPA1, CDKAL1, SRSF5, NHERF1, PDE4D, IFITM2, KDM5B, CYTH1, LIMD2, TNFSF8, TAGLN2, PTPN22, JMJD1C, ACAP2, TGFB1, HNRNPDL, GSPT1, SKAP1, DNAJC3, CALM1, CD37, PNRC1, ARL8B, SOD2, SRPRA, HLA-A, SARNP, CCNH, EEF2, SNX25, THADA, HNRNPL, JAZF1, STAT3, SPTAN1, CCND3, IL12RB2, NFKB2, SCAMP3, G0S2, MYO9B, TENT5C, PSMA6, FOXN3, MAN2B1, LDHB, ADGRE5, JAK1, ERGIC3, UBE2B, GZMK, FAU, ALOX5AP, PFKFB3, NCF1, NBN, FKBP5, H3-3A, NAMPT, HSPB1, GLUD1, ADK, KMT2E, PABPN1, CHD2, APOO, HSP90AB1, CD82, CNOT6L, PICALM, ARID5A, EMB, NFKBIZ, RSBN1, IQGAP2, SAMSN1, PPIB, HSPA1B, CFL1, PTPRJ, PRKCQ, RALA, KDM6A, SFMBT2, IL18R1, CXCR6, IL6ST, ATP5MC2, PDE3B, DNM2, RASA2, TERF2IP, TBCD, ZC3HAV1, SLC25A3, MBP, GABARAP, ATG5, JUND, SH2D2A, ITCH, ZGPAT, PER1, SARAF, GNG2, INPP5D, PPP1CA, EEF1A1, CCL4, ITSN2, ABLIM1, PLIN2, C18orf32, FTH1, NPDC1, PIAS1, ERN1, CAPZB, CPD, HNRNPUL1, PTPRCAP, CANX, RLF, EIF3F, DIP2A, WTAP, YPEL5, MSN, SRRM2, ZEB2, COP1, SDCBP, CREBBP, TPM3, RAB4B, RBFOX2, SMARCA2, B2M, CHST11, GLCCI1, DUSP2, BTF3, TCF12, STK17B, CEBPD, ABCG1, ICOS, PPP6R3, VOPP1, ADARB2, EIF3L, BATF, PHACTR2, KLF6, QTMAN, RGS2, ADSL, TBC1D22A, ITGAE, STK24, PPP1R16B, HSPA5, TNIK, GPR171, ICAM1, IL2RG, TANK, HSPA1A, EIF4A1, MCL1, ASAP1, RABGAP1L, FNBP1, CD6, MYL12B, PCNX2, CYBA, MMP24OS, SLMAP, WASHC2C, SGMS1, HLA-G, STK17A, SYTL3, TRAPPC9, CXCR4, APBB1IP, CST7, CD69, PIP4K2A, CCNI, ALYREF, EPC1, CD96, SMARCC1, ZFP36L2, DUSP4, IFI30, HDAC4, SEMA4D, TC2N, ARL4C, RNASEK, YWHAZ, PSMA1, LIMK2, ACTG1, CSRNP1, NCOA2, NAP1L4, COX4I1, ELK3, CORO7, AKAP13, HMGB2, LYST, PPIA, HSPE1, EEF1B2, FOS, NFKBIA, HNRNPA3, NCK2, TGFBR3, LRRC8C, TAGAP, CKLF, RELB, AFF1, CLIC1, HSPA4, USP9X, PARP1, DUSP5, ATP5F1B, PELI1, LSP1, ID2, BZW1, USP36, BTG1, PSMB10, ELMO1, GPR132, UBC, PARP8, PPP2R5C, FLT3LG, GNA15, GZMA, FNDC3B, PIM2, NOP58, HCLS1, MAPK1IP1L, DDX3X, ARHGAP35, PTGER4, PPM1M, BHLHE40, RNF149, HOOK2, GOLPH3, SLC35F1, HLA-DRB5, PRKCB, ZFP36L1, LIMS1, RFTN1, HLA-C, DENND4A, MYLIP, REEP3, MIF, RPN1, SPOCK2, NINJ1, SLC9A9, TXNRD1, PIM3, CCL4L2, AGTRAP, RUNX2, BICDL1, HNRNPU, ARIH1, HNRNPC, CCL5, AMBRA1, BMAL1, MTHFD2, ZNF331, CD55, CXCL8, PSME1, EEF1D, ZFYVE28, CITED2, NIN, CACYBP, POLD4, PDE4B, CYTIP, MKNK2, EPB41, TRAPPC5, ELF1, BABAM2, TMSB4X, HNRNPA2B1, PACS1, VCP, IRF1, ZNRF1, TPI1, UBE2M, PIK3R5, LCP2, STIP1, GNAS, TNFAIP3, RHOA, SSH2, SIK3, SOS1, ARID4B, CAMK1D, AKIRIN2, CDK17, RHOC, CRYBG1, LEPROTL1, DDIT4, NFATC2, TRERF1, H3-3B, SOCS3, BCL2A1, NPC1, ZFAND3, TSPAN5, ANKRD44, ARPC2, UBE2K, STAT5B, ZFP36, BTG2, UBE2D3, ARL6IP1, DENND4C, BNIP3L, AFF4, ANP32A, CDKN1A, CD44, PREX1, BACC1, C11orf98, MAP3K5, FKBP8, OSBPL8, STAG1, STK10, LRBA, PPP2CA, ACTB, GAPDH, ARPC3, PAN3, ARAP2, ELOVL5, DNAJB6, GNG10, SEC13, CPNE7, CD74, RUNX3, EIF4G3, GZMB, RAPGEF6, GNB1, JAK3, EIF1, ATP6V0C, ITGB2, SMCHD1, CARD11, TBC1D2B, CDC42EP3, MYL6, CRIP1, FRMD4B, ALDOA, CLASP1, BAX, JUN, ARHGEF7, FYN, HP1BP3, TBXAS1, SLA, HSPA8, LPXN, SOD1, CTSC, HAUS3, COTL1, TAB2, RBMS1, STAT4, NKG7, MAP4K4, PRKX, SQSTM1, CREM, DOCK10, CORO1A, RAC2, MBD2, FOXO1, RHBDD2, HNRNPUL2, KLF2, SEC24B, CEMIP2, IKZF1, RAB11B
Column: 41392_2024_2093_MOESM2_ESM.xlsx-Table_S3_Sheet_3-names

Genes (617): ERCC5, TRERF1, MVB12B, SETD2, ATP6V0C, DIP2A, SGMS1, CD27, B4GALT1, PPP1R14B, CNN2, BTBD9, HLA-DRB5, CDK6, ZNF331, CAMK4, NCF1, GRAMD1B, TBC1D22A, ITM2C, PLEK, ARHGDIB, UBR1, TESC, SRPRA, ARRB2, GPI, WWP2, VPS13B, HOOK2, STK17A, SRSF5, HLA-DPA1, RUNX1, STIM1, ARF5, ATP5F1A, COTL1, F2R, CUL3, NCOA2, LRBA, PNRC1, TPM3, PLCG1, FTH1, OAZ1, SLMAP, LAPTM5, PABPC1, ADK, ARPC3, GYG1, SF3A1, GNG2, HNRNPA3, RAPGEF1, RABGAP1L, RNF213, IGFLR1, YARS1, DPYD, JUND, PIAS1, KLF6, ZC3HAV1, ANKHD1, LARP4B, OLA1, PDE4DIP, HLA-C, GSPT1, BCAS3, STAG1, BCL3, ODC1, HINT1, CANX, RNF149, PDIA3, EIF4G1, HSP90B1, YPEL3, HAVCR2, KIF2A, GPRIN3, SLC25A5, MSL2, DUSP2, CPT1A, GABARAP, RGS1, SF3B1, PXN, RASA1, PFKP, MBNL1, TSPAN5, TCAF2, AMBRA1, FOS, HSPA5, ZEB2, ADGRE5, CD96, PRRC2A, ASAP1, SRRM2, CAB39, LRRC8C, INPP4B, CORO1A, FNDC3B, RASA3, NPM1, TBL1X, ATXN7, EEF1B2, GZMB, LSP1, DOCK2, RFX7, TC2N, PABPN1, RALGAPA1, CPNE7, RELB, HLA-G, NSMAF, PPP2R5C, ARL6IP1, GNG10, ZFP36, PCNX2, S100PBP, NFKBIZ, DOCK10, PPP6C, JAK3, MSN, ABLIM1, AKNA, RACK1, CXCR4, PPP1R16B, CLIC3, DAZAP2, PPP3CC, MED13L, SIPA1L1, TGFBR3, SMCHD1, ACTG1, MAPK1IP1L, PBX4, ARPC1B, CCL3L1, WIPF1, LIMS1, CD52, FHIP2A, SAMD3, FXYD5, AOAH, BRD4, SLC9A9, EFHD2, CCSER2, NLRC3, GBP2, CYFIP2, WBP1, DEF6, NFATC2, EEF1D, PRDM1, UBE2V1, GYPC, SIRPG, SELENOH, SEC24B, HCLS1, PLSCR3, NSMCE2, IGF2R, CMIP, ZFAND3, PAN3, C11orf98, POLD4, SFMBT2, ATXN2L, RLF, ARL15, GRAMD1A, TAGAP, STAT5B, RNF125, ZNF831, LBH, TERF2IP, EPB41, MYADM, PRPF8, CORO7, IQGAP2, RNF19A, EOMES, PICALM, SYTL3, ACAA2, OSBPL8, PPDPF, CRIP1, MAP4K1, TENT5C, ERGIC3, TSC22D3, GSK3B, PELI1, MYH9, SNRK, CD8B, GBF1, LIMK2, HNRNPUL2, AKIRIN2, ARIH1, ANXA5, JAK1, CCL4, ARHGEF7, ITGAE, PPIA, RAPGEF6, SMAP2, ITGB2, RNASEK, RAB7A, RANBP2, EXOC4, ARHGEF1, FAF1, LMBR1, CEMIP2, SH3BP5, NFKBIA, BCLAF1, LIME1, PDE4D, SNX9, TAB2, ARL8B, TANK, PIP4K2A, BACC1, NHERF1, PECAM1, SLC7A5, FLNA, ARID5B, CD69, MAP4K4, LITAF, SYNE1, ADARB2, RABEP1, WASHC2C, PREX1, MKNK2, PSME1, PSMB10, FUT8, CD74, KDM6A, JARID2, NME2, ABCC1, BABAM2, PTPRCAP, LCP2, IL32, TRAPPC10, RAP1GDS1, TNIP1, KAT2B, CCDC88C, CCL5, CXCR3, TAF15, NAP1L4, NCOA1, NAXE, SLC2A3, NIN, SERF2, PFN1, CHST11, CXCL8, PHACTR2, TOMM6, CD55, TXNRD1, ARHGAP26, PPIB, LYST, NKG7, NINJ1, ZYX, SAMHD1, EWSR1, WWOX, HNRNPUL1, BHLHE40, QTMAN, ANKRD17, MCL1, NUCLEOLIN, SPTAN1, BAX, KLF2, ATP11B, RANBP9, SQSTM1, PTPRC, SOD2, CMC1, TPT1, CTSW, APOO, GAPDH, KRTCAP2, MTA2, H3-3A, WAS, CITED2, EIF4B, P2RY8, CD37, CCL3, SPTBN1, VPS26B, PRKX, G0S2, PARP1, SELPLG, ATG7, KLRK1, IL2RG, HLA-DQA1, AKAP13, FOXN3, FOXO1, RPRD2, USP36, PDS5A, CDC42SE2, HLA-DPB1, TRAPPC9, TAF10, SLC71A1, AGO2, HSP90AB1, DNPH1, DNAJB1, ADA, DDX3X, HIGD2A, SND1, NCK2, COP1, CCNH, IRF1, TRAF3, PGK1, CDC14A, PTPRJ, APBB1IP, CLSTN3, AEBP2, DUSP1, DDIT4, HP1BP3, SYAP1, RAC2, CLASP1, SIRT2, RHOA, PIM2, EEF1A1, VPS37B, SH3KBP1, TBCD, LIMD2, RUNX3, DNAJC1, GZMK, ACADVL, NAA50, COX4I1, STAT4, HNRNPDL, CELF2, HDGF, EIF3L, YWHAZ, GZMA, EIF3F, PDE4B, EPC1, VCP, TNIK, ARHGAP15, BPTF, GZMH, PITPNC1, ADAM19, ACAP2, SRGN, COX16, CD44, HSPA8, RALGAPA2, TLN1, IQGAP1, SMAD7, SARAF, KLF13, STAT3, ATXN1, PKM, STAT1, NFKB1, PARP8, TPI1, CDK17, ERN1, PRKCB, EVL, ABCG1, PTMA, ANKRD44, IL12RB2, SSH2, CCNI, MAML2, SIK3, ACTN4, ADSL, LMNB1, ARL4C, MIF, EIF4A1, IL6ST, CD82, CTSC, INO80E, FOXJ3, NAMPT, RAB4B, RFTN1, HLA-DQB1, QRICH1, EIF4G3, RABGEF1, HSP90AA1, CCL4L2, VOPP1, RIPOR2, LDHB, CFL1, HNRNPL, TBC1D2B, ARHGAP9, HSPD1, EPS15, PI4KA, IL21R, BCL2A1, TNFAIP3, TGFB1, PPM1M, HLA-A, TRAPPC5, KDM5B, DENND4A, DUSP4, PPP5C, CD3E, BCL2L1, DYM, LCP1, NDUFS8, SKAP1, UCP2, NUP98, EEF2, ARAP2, YPEL5, SEC13, STK10, RERE, ATP5MC2, MAPK1, HNRNPA2B1, IFITM2, PTK2B, ATAD2B, MBD2, TSEN54, FAU, CCND3, EEF1G, PPP6R3, CEBPD, PPP1R15A, CST7, GMIP, SMARCC1, STK39, CALR, EZR, DDX5, CYTH1, USP9X, RBFOX2, MCTP2, CAPZB, RPN1, B2M, HNRNPK, ANP32A, INPP5D, EIF1, POM121C, MAP3K5, PIK3R5, ASXL1, TTC17, PPT1, CREBBP, ITCH, FBRS, RUNX2, DENND4C, UBC, JUNB, HIVEP3, EHMT1, ALDOA, NBEAL2, FYN, ALYREF, CD8A, MAP3K8, CBLB, RALY, ATP5F1B, DTHD1, SH3BGRL3, TBC1D5, SRPK2, GLCCI1, CYBA, ZBTB38, CLIC1, ETNK1, CTLA4, BTF3, RBM27, LSM14A, SPOCK2, HMGB1, TMEM35B, GLG1, ZFP36L2, SMYD3, AHNAK, KLRG1, SPIDR, DNM2, HNRNPU, HNRNPLL, PDE3B, ELMO1, PIK3CG, MYLIP, CPD, PACS1, ACTB, SORL1, FKBP5, YWHAB, HERPUD1, CDKAL1, GCH1, BTG1, SP140, JAZF1, TCF12, ITK, GMDS, TMSB10, RASA2, CUL4A, PHF21A, UBALD2, PLEKHA2, PTGER4, USP24, CYRIB, VIM, THEMIS, PRKCH, MYL6, SOCS3, KHDRBS1
Column: 41392_2024_2093_MOESM2_ESM.xlsx-Table_S4_Sheet_3-names

Genes (1108): ZNF292, ZDHHC19, PIK3AP1, RIPOR2, UGCG, IL10RB, SH3GLB1, PHLPP1, CCNG2, NFKB2, CSTB, PTGER4, STK17B, CD22, FYB1, APOBR, SERPINA1, NINJ1, ANKRD13D, CDC42EP3, MCL1, P4HA1, GRK6, ADAM17, RYBP, ZFC3H1, RAB20, DUSP16, NINJ2, CDC42SE1, SPAG9, NOTCH1, SNX27, GALC, PTGS2, RALGAPA2, RALB, PSAP, HBP1, PLD1, TDP2, ANP32A, ADM, MARK2, IL1B, PLEKHG2, FPR2, CHSY1, PAK1, FGGY, ARB2A, ZFAND3, MYLIP, SLK, PPP1R18, SOD2, PLXNC1, NFKBIA, OSTM1, ICAM3, TGFBR1, PGK1, RAB21, MAML2, PLIN2, IRAG2, MEGF9, PLPP3, MTMR3, CCL20, CREBRF, GRINA, HIF1A, ARHGDIA, RAC1, DNAJC3, INSIG1, GNPDA1, FBRS, TRAF1, ELL, RAB1A, ATP6V1E1, GBE1, FTL, SKIL, NEDD9, CMTM2, HLA-A, WASHC5, C9orf72, USB1, TMEM154, WAC, DOCK2, PSEN1, DNTTIP2, CTSA, LMNB1, FOS, ANXA5, WIPF2, HLA-E, ACSL1, SEC14L1, PTPRC, AMDHD2, NBPF14, STAT3, ADGRE2, AGTRAP, TMEM91, P2RX1, YTHDF3, MYO9B, TXNRD1, MME, MAP3K5, PGD, AREL1, ARFGAP3, MCTP1, FTH1, LY96, JMJD6, BRI3, DIAPH1, PHF20, PGGHG, S100A8, RASSF5, MLF2, LYN, CSNK1A1, FLOT2, IDS, ARID3A, PLEKHM3, CRTC2, S100A12, PATL2, RAB7A, CXCL16, RGS2, B4GALT5, WAS, IL1R2, CSNK1G2, RRAGD, ZFAND6, MIDN, LGALS3, CSGALNACT1, LRRK2, BRWD3, SF3A1, RXRA, SLC15A4, SIPA1, TANC2, CXCL2, RABGEF1, MGLL, MYADM, TAB2, BID, NDEL1, SH3KBP1, MXD1, MYL12A, CSF3R, ARHGEF2, CREB1, PHF20L1, CHD2, FCHSD2, CKAP4, DEDD2, UBE2B, RAB8B, PCNX1, SIGLEC9, ITSN2, NAMPT, ZDHHC18, ZFP36L1, FOSL2, MARCKS, MSL1, SEC22B, ARHGAP45, ZNF710, STEAP4, USP10, KLF7, ZNF493, PLEKHM2, JARID2, KRT23, ZYX, TNFAIP2, WASHC2C, SLCO3A1, CYBA, TAGAP, BTG1, TICAM1, TMEM127, ZNF267, CTBS, SBF2, COP1, CHMP2A, GLUL, ADGRG3, YWHAZ, USP4, NARF, ALPL, CCNL1, ERBIN, ELF2, SPPL3, NEU1, RASSF2, PACSIN2, CYTIP, NLRP3, MARF1, RP2, LAPTM5, ECE1, METRNL, SPI1, FBXO38, SHOC2, USP3, EAF1, CNBP, LMTK1, ASAP1, ARHGAP15, ADCY3, IQSEC1, ZMIZ1, TOM1, LCP2, GDI1, ATG16L2, PILRA, TET2, IL17RA, HECA, TALDO1, SMG7, RNF13, ITGAX, LAT2, ADIPOR1, PADI2, NUP98, FGD3, DSE, CXCR4, KRAS, HOOK2, FGR, OSBPL8, LILRA2, ZFYVE26, RNF145, PTEN, TNFAIP3, ARPC4, ADGRE3, MBD5, KDM3A, DGAT2, SLC7A5, ITPRIP, GPR108, ESCO1, UBC, JUN, NUMB, CCDC71L, CEBPB, ANXA3, MORF4L2, MKNK1, OS9, DHRS7, LRRC70, BCL6, TFE3, ARHGAP26, KLHL2, CCDC93, HRH2, PXK, NFE2, FNDC3A, MCEMP1, MAP3K8, AFTPH, MEF2D, ANTXR2, NLN, MAFG, RELT, SLC26A11, USP8, B3GNT8, RIT1, ALPK1, KCNAB2, GOLGA7, DNAH17, IFITM10, CIRSR, TBC1D2, PISD, SQSTM1, UNC13D, MECP2, AGTPBP1, VASP, JMJD1C, IPMK, RHOA, RALGAPA1, DDIT3, VPS4B, LAMTOR3, VHL, PRDM2, ARHGAP30, ATG7, E2F3, IL2RG, SIK3, TGM3, TBK1, C5AR1, MAP3K11, S100P, SUSD6, ADNP2, ANKRD13A, TMEM184B, GPAT4, SLC43A3, ADAM8, CORO1A, H3-3A, MICU1, TNIP1, RTF2, PDLIM7, ARL11, CPD, ZNF429, SNN, AMN1, UBR4, ZSWIM8, CXCL1, GABARAP, ABCA1, FCGR3B, S100A9, CYB5R4, TPP1, SAT1, HCK, RGS18, NFKBIE, PFN1, ZEB1, TSC22D4, CD83, EXOSC4, CWC25, LAMP2, VPS13B, CAMKK2, SPACA6, RGL4, RBM23, COXFA4L3, PLEKHO2, STK4, ARRB2, CDC42, RFX2, AHCTF1, DDX3Y, NPL, UBASH3B, CSRNP1, NFKBID, ST3GAL4, DYSF, IRS2, TIMP1, TNFSF14, SLC11A2, HNRNPC, NRDC, CYSTM1, TBXAS1, ZEB2, IGF2R, RNF130, ZNF100, MYD88, ETS2, SAMD8, SAMD4B, HIP1, TRIM33, SPATC1, ARHGAP9, MAPKAPK2, NBN, CD300A, SELPLG, STX4, SKAP2, BNIP3L, SLPI, GBA1, BOD1L1, KDM4B, PPP1R12A, TUBA1A, ZNF438, ANKUB1, RARA, NFIL3, FGD4, SASH3, KIAA0319, SLC45A4, AMPD3, ANKHD1, GAPDH, PELI2, CTDP1, IQGAP1, SCARF1, OGA, DOCK5, AKIRIN1, ALOX5AP, RB1CC1, IFNGR2, MPP1, NFAT5, IPO11, CREB5, AFF4, RASA2, GRB2, REL, KIFC3, GATAD2A, DHX34, GPR65, GLA, FAM151B, AMPD2, TSC22D3, INPP5A, MAN2A2, TBC1D15, ATP6V1A, TRIB1, PLEKHB2, CD53, EMD, MKLN1, USF3, NOTCH2, PRKDC, YY1AP1, LPCAT1, ASPH, ARAP1, RGL2, PRMT2IP, CR1, GNG2, TPRA1, NABP1, IFI30, MAP7D1, REPS2, DENND3, PLCG2, ZFP36, RNF144B, PTPN12, PREX1, MID1IP1, SGTB, EP300, HSPA6, RAPGEF1, MAPK6, CSF2RA, ABHD2, NUP58, RHOG, TLR2, RNF141, SBNO2, KMT2E, NCF4, PADI4, IL6R, ST3GAL2, PYGL, PLEKHF2, SULF2, TLE3, RAB5A, EPHB1, BEST1, LRP10, TRAF3IP3, CCRL2, MCOLN1, FAM107B, RRAGC, N4BP1, YIPF3, SRXN1, CD93, STK40, PPP4R1, CPEB4, RAB27A, PSTPIP1, MMP25, SH2B2, GNA15, FBXL13, IRAK2, SORL1, TNFRSF14, TM9SF4, CRK, OTUD5, UNC119, FLNA, GMFG, CAMK1D, ST6GALNAC3, BST1, PFKFB3, HAPSTR1, PLIN5, GPR84, ZC3H12A, MGAM, KIAA0825, VPS9D1, G0S2, GPSM3, EGR1, MNMIP1, FAM177A1, PIK3CB, RUBCNL, ITGA5, TNFRSF10C, UPB1, RFFL, FBXL5, LAMTOR4, FLCN, TBL1X, MCF2L2, HPSE, IL1RN, GNAI2, RBKS, UBE2R2, TET3, ITGAM, IER2, PIAS1, LRG1, RAP1A, CCL4, VNN2, KMT2C, ACAA1, WDFY3, ANKRD12, FOSB, LPAR2, VAV1, ARL8B, FCER1G, GLTP, LCP1, CCL3L1, TRAF3, SLC9A8, GNAI3, TLN1, PIM1, LIMK2, DAZAP2, P4HB, CMTM6, DSC2, SIRPB1, ERO1A, SIPA1L1, RHOB, KDM3B, CARD16, IFRD1, SGPP2, JUNB, CHMP4B, HNRNPH2, DTX2, H3-3B, AZIN1, AGO2, PPP1CB, NDRG1, STK10, PI3, PHACTR1, GNB1, STXBP5, HPCAL1, CHST7, RAB11FIP1, RBM47, EPS15L1, PLEKHM1, GATAD2B, SIGLEC5, APLP2, ZHX2, GABARAPL1, FAM174B, RASGRP4, ZFYVE16, CHMP3, PCBP1, RELB, NOD2, FMNL1, QTGAL, SHKBP1, ARHGEF40, LDHA, RAP2C, SNAPC1, ACTR3, MKNK2, PIM3, CYTH4, PDE4B, KYNU, CUL3, METTL9, XPO6, HCAR3, IP6K1, TFDP1, SIRPA, OXSR1, BNIP2, PPCDC, PPP6R3, RGPD2, ERGIC1, CAPZA1, NCOA1, RANBP2, TPD52L2, TPST2, PROK2, COPA, H2AC19, FCGR2A, ABHD5, BRAF, EIF1, KLHL24, CD55, DBNL, TMEM273, CD37, LRRC25, TRPM2, STX3, RAPGEF6, EFHD2, KCNE1, JAK3, DNAJC5, DOK3, ASAH1, HDAC4, NPEPPS, MTF1, PTAFR, KIAA0232, PRKCD, CEBPD, CCL3, FAM53C, SUPT6H, R3HDM4, TG, SFT2D1, POR, TMCC1, PJA2, SCN1B, RGS19, MCTP2, SLC25A37, CSF1, CD14, CXCL8, NSMCE2, ACTN1, PIK3CD, DOCK4, CDKN2D, IVNS1ABP, GNB2, FBXW7, PER1, TSG101, NBPF26, RAC2, ZSWIM6, GTF2H1, ARPC5, JAML, NCF2, CSNK1D, SLC43A2, SRA1, USP9X, POLR2A, ACSL5, ITM2B, ACAP2, TBC1D7, DYRK1A, SLC19A1, TMCC3, PIM2, SDCBP, WWP2, CD58, ARLN, YPEL5, SPOPL, SF1, MYL6, COTL1, AQP9, DUSP2, IL1RAP, SLC15A3, NADK, EVI2A, BIN3, SIPA1L2, CXCR2, SLC6A6, SSH2, CDK14, PHF21A, SERINC1, IER3, USP32, FGF13, WDR26, EHD1, MAP1LC3B, ATP6V1D, ATP13A3, CHMP2B, MAFF, CEACAM3, UBXN2B, SLC12A6, UBE2H, SLC2A3, SEC62, AGO4, IL1R1, SLU7, CKLF, OSTF1, WTAP, UBAP1, CREBBP, HCLS1, FLOT1, SMARCD3, ATP6V0C, ATP6V1C1, CYRIB, DENND5A, PLEK, VPS13D, C3, AP5Z1, CLEC2B, QKI, BTNL8, BABAM2, PITPNA, GABARAPL2, DUSP1, TNFAIP6, BTBD19, CHST15, CFP, QTMAN, CCDC69, RMND5A, GLT1D1, PRKCB, ATP6V0E1, HYCC2, TAF10, CYP4F3, EGLN2, ATG2A, PRKCH, WDR1, VPS26A, LASP1, TNFRSF1B, SAMTOR, TREM1, HIVEP1, SYAP1, PGS1, NIN, IRAK3, NIPBL, LITAF, KAT6A, IGF1R, RNASEK, RNF149, MAPK14, NOP10, PNRC1, DNTTIP1, PELI1, LBR, MARK3, TMSB4X, ATP2B1, OSBPL2, LAMP1, MMP9, LYST, GOLM2, SERINC3, EPG5, YPEL3, EVI2B, JAK1, CPQ, ATP11B, MBP, CLEC4E, RAF1, DDIT4, MYH9, TUT7, IL18R1, FPR1, VEGFA, HK2, PPP1R3B, CDA, TPI1, COQ10B, BTG2, CXCR1, PLK3, TYROBP, NBPF19, PPP3CA, LSP1, ANPEP, ORAI2, MYO1F, PDXK, ALDH1A2, ACTG1, HSPBAP1, FNIP1, ARIH1, MAP3K2, CAP1, SGK1, SLC11A1, SLC16A3, KCNJ15, MAP2K1, ARF4, MBD6, NSMAF, NCF1, BCL2A1, CYFIP2, IFITM2, NAIP, VPS37B, MARCHF3, AGAP3, JUND, CPPED1, ADORA2A, STAT5B, CD63, MAP4K4, CD177, NFE2L2, CST7, RAB10, PNPLA8, UBALD2, GMIP, CD44, FKBP8, ADGRE5, PXN, MAML3, CNST, ALDOA, TECPR2, TANK, MBOAT7, TPT1, UBTD2, NFKBIZ, TIMP2, SRGN, APBB1IP, PLAUR, AKNA, SRPK1, GAB2, RALGDS, CD48, OSM, BCL3, FOXO3, TBC1D14, NR4A3, DDAH2, ARL5B, LAMB3, TBC1D8, MED13L, CCDC88B, BRD4, ICAM1, ATXN1, SVIL, PHC2, VOPP1, ADAM10, KDM6B, HLA-C, ARPC2, RLF, ARFIP1, RNF185, ORAI3, PPIF, CFLAR, ZNF316, GPR160, STXBP2, GK, SP3, CBL, BHLHE40, PPP2R5C, SOS2, RTN4, EPB41, ATP6V1B2, PTPRE, IFNGR1, MAST3, UTY, CCL4L2, IRF2BP2, PPP1R15A, CREM, S100A11, ACTB, OAZ2, IL18RAP, ERN1, MTHFS, MAP1LC3A, CNN2, SH3BP5, TCIRG1, IRAK1, PTPRJ, LIMS1, CHIC2, NFAM1, TSEN34, KLHL21, PAFAH1B1, CASC3, NBEAL2, MAPK13, CLCN7, CARD19, MAP2K3, WBP2, SLCO4A1, SMCHD1, SNRK, NFKB1, CSGALNACT2, PAG1, GRAMD1A, RAB32, ITGB2, CD82, TAGLN2, RC3H1, BASP1, MSN, TLK1, SAMSN1, OSER1, KCTD20, PTK2B, RILPL2, MLLT6, LILRB3, RTN3, FERMT3, PPP4R2, IL4R, NR3C1, VPS18, B4GALT1, SH2D3C, SLC25A13, KREMEN1, TMEM71, HLA-B, AKIRIN2, QPCT, RASSF3, B3GNT5, EGR3, VPS8, MAEA, UQCRC2, AP1G1, RENBP, PICALM, KLF2, KATNBL1, CLTC, B2M, ETF1, ATP6V0D1, FNDC3B, SLA, MOB3A, RPGR, IER5, ENSA, FRAT2, LATS2, UVRAG, CCNH, WIPF1, ABTB1, VSIR, PACS1, PPP1R15B, PIK3R5, FCAR, PLAU
Column: 41392_2024_2093_MOESM2_ESM.xlsx-Table_S5_Sheet_2-names

Paper: PMC11701081 (part 1 of 2)
